Paper: PMC7981200
Source: Rummagene, which extracts columns of genes from supplementary tables. Genes are given as human symbols even where the study used another organism, and not in the table's order.

Column: ECE3-11-2488-s001.docx-3-Gene
Caption: all of which were female bighorn sheep. These filtering steps are summarized in Data **S1**  Supplementary Material  Click here for additional data file
Genes (7): GHSR, NCEH1, SPATA16, TNFSF10, FNDC3B, SEMA6D, ECT2
